Gene lists read by software from the paper's tables and supplementary files (Rummagene). Names were converted to human gene symbols, whatever the organism studied; row order is not kept.

Genes (9): RUNX3 SLC25A24 POU6F1 MCF2L TEX55 FOXK2 FAM180B ALS2CL CCRL2
Column: 13148_2024_Article_1704.nxml-Table_2-Unnamed_1

Genes (7): ADARB1 FAM20C IQCE EPB41 OTUB1 NECTIN4 CYB5B
Column: 13148_2024_1704_MOESM1_ESM.docx-0-a_T0-T1_5

Genes (92): ELOF1 ARHGAP25 ECI1 PSMC6 STRADA YEATS2 CCDC85A ARMC9 ACACB SLC13A4 LAMB1 TSPYL6 CLXN GMCL1 VARS2 ESCO2 KANK2 TEX55 TTLL10 NOP56 ZBTB20 C4BPA PCDHGA5 SFT2D3 CCRL2 CA13 CUL2 ZNF268 ADAM32 NKX2-8 POU6F1 AMD1 KLHL33 FITM2 GPN2 GFER GTF2H4 ALS2CL CEP128 EHMT2 GALNT2 SPTSSA ARFGAP1 SGF29 RAN CCDC88B POT1 FNDC3B ATG101 TP53INP2 MCM2 BMERB1 RUNX3 FAM180B LBH SCUBE2 IL3 SPECC1 CACFD1 PMEPA1 EFNA1 PRCP NLRP6 FBXO27 DLK1 B3GALT4 PRR22 RP1L1 LTA MC1R TTLL6 UBE2D2 CHAD HACL2 LRRC27 MRPL10 SLC25A24 SLC4A7 GNL1 LEPROTL1 FOXK2 WHAMM FAM168B TAOK3 TRIM26 MCF2L PPP1R14A RPTOR RNPEPL1 TATDN1 DYNLRB1 VWDE
Column: 13148_2024_1704_MOESM1_ESM.docx-1-a_T0-T1_8

Genes (12): FAM20C EIF3H CDH4 DOCK4 MBD4 MUC4 CUL1 SEC16A PHLPP2 PARD3 FOXK1 CYB5B
Column: 13148_2024_1704_MOESM1_ESM.docx-2-a_T0-T1_5

Genes (126): CLIC6 TTLL6 GAS7 LTA TMEM176B SLC35A4 POU6F1 POT1 TENM3 NOP56 MACROH2A1 SLC35D3 EGFLAM SEPTIN9 ADD3 POLD4 TGIF1 EBF3 ARMC9 NNT ZWILCH TCTN3 ADAM32 TRIM10 ZFP57 GDNF AVPI1 FCHO1 MB APH1B H2AJ CPEB3 SBK3 SFT2D3 TOLLIP RUNX3 PES1 C16orf54 ZNF680 FOXK2 UBXN11 CRY1 GALNT2 TEX55 FBXO27 SORBS2 KANK2 IFFO1 GPR132 KBTBD11 DLX5 KCNAB3 RIPOR2 ENTPD5 SOX2 RGL3 MCIDAS RFWD3 LMNB2 CUL2 IL3 GRHL3 DLX4 BHLHE40 ANK1 POLR2A GIPC2 TNFAIP8 AOC1 AIG1 LAT NR2F1 VPS37D TRIM40 RAP1GAP2 ANO7 TSPYL6 MRPL22 MRGBP ZNF268 MAP3K11 ASB4 ADORA2A OTX1 ARFGAP1 VWA7 FAM124B UBE2V1 EPB41 MCF2L CARS1 GNAS ANK3 ZNF616 WDHD1 SPECC1 LEMD2 GNL1 MATN1 B3GALT4 APOC2 JOSD1 GASK1A PPP1R14A ASZ1 FTCD ZBTB20 NPRL2 INPP5D POU2AF1 SPEG ADAP1 MYO9B FCHSD1 OSM FOS AQP1 CRYBG2 COL4A1 PARVG RRM2 NKX2-8 PIGQ OR11A1 DAZL RIMKLB
Column: 13148_2024_1704_MOESM1_ESM.docx-3-a_T0-T1_8

Paper: PMC11256624
